Paper: PMC5432383
Gene lists read by software from the paper's tables and supplementary files (Rummagene). Names were converted to human gene symbols, whatever the organism studied; row order is not kept.

Column: v1.xml-Table_4-Postweaned_Stereotyped_Behaviors
Genes (8): IL10, CXCL8, CCL3, TLR3, TLR4, IL6, CCL2, CCL4

Column: v1.xml-Table_5-Sub-Adult_Stereotyped_Behaviors
Genes (6): IL13, IL17A, IL10, IL5, TLR3, TLR4
